Paper: PMC9807152
Source: Rummagene, which extracts columns of genes from supplementary tables. Genes are given as human symbols even where the study used another organism, and not in the table's order.

Column: JDI-14-132-s001.docx-0-Table_S1_List_of_Antibodies_used_in_this_study
Caption: The slides were incubated at 4°C overnight with different primary antibodies shown in Table **S1**  Figure S1 | Expression of mismatch repair proteins in various PDAC cell lines.Table S1 | List of antibodies used in this study  Click here for additional data file
Genes (6): CD163, CD8A, MLH1, MSH2, MSH6, PMS2
